Source: Rummagene, which extracts columns of genes from supplementary tables. Genes are given as human symbols even where the study used another organism, and not in the table's order.

Genes (5): KRT1, KRT3, KRT4, KRT5, KRT7
Column: ECE3-14-e70085-s002.docx-1-Value_of_clusters; ECE3-14-e70085-s001.docx-1-Value_of_clusters

Paper: PMC11333300
